Paper: PMC7738813
Gene lists read by software from the paper's tables and supplementary files (Rummagene). Names were converted to human gene symbols, whatever the organism studied; row order is not kept.

Column: jcav12p0207.nxml--Genes
Caption: Methods described in previous studies 10. The primer sequences were showed in Table **2**  Primer sequences for real-time PCRDNMT1DNMT3ADNMT3BHK2LDHPKM2PFK2PDK1TET1TET2TET3β-actin
Genes (10): TET1 TET2 DNMT1 PKM TET3 DNMT3B DNMT3A HK2 PDK1 PFKFB3
